Paper: PMC12643343
Source: Rummagene, which extracts columns of genes from supplementary tables. Genes are given as human symbols even where the study used another organism, and not in the table's order.

Column: ANIE-64-e202516165-s001.pdf-0-S9
Genes (15): RPS13 RPS15 RPS16 RPS17 RPS18 RPS19 RPS20 RPS21 RPS23 RPS24 RPS25 RPS26 RPS27 RPS28 RPS29
